Paper: PMC4664757 (part 1 of 13)
Source: Rummagene, which extracts columns of genes from supplementary tables. Genes are given as human symbols even where the study used another organism, and not in the table's order.

Column: main.nxml--Gene_Name
Caption: [34], respectively. A more extensive list of genes and disease associations is given in **Table 4**  Example of identified genes with their disease associationsBCL6CASC3DEKEIF2B2EP300EPHB6FAM134BFGFR1FZD4ICA1IL18IL2RGKITLMO4MIR10BMLH3ORMDL3PEX3PRKRAPTENPTPN1PTSSLC25A3TERCTMEM165WDR11
Genes (24): BCL6, CASC3, DEK, EIF2B2, EP300, EPHB6, FGFR1, FZD4, ICA1, IL18, IL2RG, KIT, LMO4, MLH3, ORMDL3, PEX3, PRKRA, PTEN, PTPN1, PTS, RETREG1, SLC25A3, TMEM165, WDR11

Column: mmc2.xlsx-R1H1-Chinese_Gene
Caption: for the Indian rhesus-human, Chinese rhesus-human, and Chinese–Indian rhesus comparisons in Supplementary File 1, **Supplementary File 2**  Supplementary File 2Mapped probe locations and gene annotations for the Chinese rhesus macaque and human comparison
Genes (355): ACBD6, ACP6, ADD1, ADORA1, ADSS2, AHCYL1, AK2, AK5, AKR1A1, AKR7A2, AKT3, ALPL, APH1A, ASPM, ASTN1, ATG4C, ATP1A1, ATP1A2, ATP1B1, ATP2B4, ATP5IF1, AVPR1B, AZIN2, B3GALT2, B4GALT3, BCL10, BCL9, BEND5, BRINP2, BRINP3, BTF3L4, C1QC, CA14, CACYBP, CAPN2, CAPZA1, CCDC181, CCSAP, CD1E, CD2, CD46, CD58, CDC20, CDC42, CDC7, CDC73, CDKN2C, CELA3B, CENPL, CEP85, CERS2, CHI3L1, CHRM3, CHRNB2, CHTOP, CLCA1, CLCN6, CLIC4, CNIH4, CNN3, CNTN2, COP1, COQ8A, CPLX1, CPT2, CREB3L4, CRYZ, CTNNBIP1, CTTNBP2NL, CYB5R1, DBT, DDAH1, DEDD, DEGS1, DENND2D, DESI2, DHRS3, DHX9, DIO1, DIPK1A, DIRAS3, DISC1, DMAP1, DNAJB4, DNAJC8, DPH5, DR1, DSTYK, DTL, DUSP10, EDEM3, EFCAB7, EIF2B3, EIF2D, ELAVL4, ELK4, EMC1, ENO1, EPHA2, EPHX1, ERRFI1, ETNK2, EXOC8, EXTL2, EYA3, FAF1, FAM20B, FASLG, FBXO42, FCGR2A, FCGR2B, FCMR, FGR, FHL3, FMO2, FMO3, FMOD, FOXJ3, FPGT, GALNT2, GFI1, GNAI3, GNB1, GNG12, GNPAT, GOLPH3L, GPBP1L1, GPR37L1, GREM2, GTF2B, HAX1, HP1BP3, HPCA, HS2ST1, HSD11B1, IFI16, IFI6, IFT25, IGSF21, IL10, ILF2, IRF6, ISG20L2, IVNS1ABP, JAK1, KCNA3, KCND3, KCNH1, KCNJ10, KCTD3, KDM1A, KLHDC8A, KLHL12, KLHL27, KPNA6, LAMTOR2, LBH, LBR, LEPR, LGALS8, LMNA, LMO4, LRIF1, LRRC40, LRRC8B, LRRC8C, LRRC8D, LSM10, LYPLAL1, MACO1, MAGOH, MAN1A2, MEAF6, MECR, METTL18, MGST3, MOV10, MRPL24, MRPS21, MRTO4, MTARC2, MTF1, MUL1, NCDN, NCSTN, NDUFS2, NECAP2, NEGR1, NEK2, NEK7, NLRP3, NOS1AP, NOTCH2, NTPCR, NUCKS1, OAZ3, OLFM3, OLFML3, OTUD7B, OVGP1, P3H1, PADI2, PCGF3, PCSK9, PDE4B, PFDN2, PFKFB2, PGBD2, PGM1, PIGK, PIK3R3, PIP5K1A, PITHD1, PLEKHO1, POGZ, POLR3GL, PPP1R8, PPP2R5A, PPT1, PRCC, PRDX1, PRDX6, PRELP, PROK1, PROX1, PSEN2, PSMA5, PSMB2, PSMB4, PSRC1, PTGFR, PTPN22, RAB3B, RAB4A, RABGGTB, RABIF, RAP1A, RBBP4, RBM34, REN, RER1, RERE, RFX5, RGL1, RHBG, RHCE, RIMKLA, RIMS3, RIT1, RNF11, RNF115, RPA2, RPAP2, RPL22, RXRG, S100A10, S100A6, S100PBP, SCNM1, SDHB, SDHC, SEC22B, SELL, SEMA6C, SERPINC1, SF3B4, SGIP1, SH2D5, SH3GLB1, SHC1, SIKE1, SLAMF9, SLC16A1, SLC16A4, SLC19A2, SLC25A44, SLC2A1, SLC30A7, SLC35D1, SLC41A1, SLC45A3, SMAP2, SMG5, SMYD3, SNAPIN, SNIP1, SNRNP40, SNRPE, SPATA6, SPSB1, SRSF4, SSBP3, SSR2, ST6GALNAC3, STX12, STX6, SVBP, SYT2, TADA1, TAF5L, TBCE, TENT5C, TESK2, TGFB2, THRAP3, TIMM17A, TLCD4, TMCC2, TMED5, TMEM50A, TMEM59, TMEM81, TMIGD3, TNFRSF1B, TNFRSF9, TNFSF18, TNNI3K, TNR, TOR1AIP2, TOR3A, TPM3, TPRG1L, TRAF3IP3, TRIM46, TRIM62, TRIM63, TRMT13, TRMT1L, TSNAX, TTC4, TXNDC12, TYW3, UAP1, UBIAD1, UBXN10, UCK2, UHMK1, UQCRH, UTP25, WDR3, WDR77, XCL1, ZBTB17, ZBTB18, ZC3H11A, ZCCHC17, ZMPSTE24, ZMYM4, ZMYM6, ZNF326, ZNF362, ZNF436, ZNF687, ZNF692, ZNHIT6

Column: mmc2.xlsx-R1H1-Human_Gene
Genes (1227): A3GALT2, ABCA4, ABCB10, ABCD3, ABL2, ACAP3, ACBD3, ACBD6, ACOT11, ACOT7, ACTL8, ACTN2, ADAR, ADCY10, ADGRL2, ADGRL4, ADIPOR1, ADORA1, AGBL4, AGL, AGO1, AGO3, AGO4, AGRN, AGT, AGTRAP, AHCTF1, AHCYL1, AHDC1, AIDA, AJAP1, AK2, AK4, AK5, AKIRIN1, AKR1A1, AKR7A2, AKR7A3, AKT3, ALDH9A1, ALG14, ALG6, ALPL, ALX3, AMPD1, AMY1A, AMY1B, AMY1C, AMY2B, ANGEL2, ANGPTL1, ANKRD13C, ANKRD35, ANKRD45, ANXA9, APH1A, ARF1, ARHGAP29, ARHGAP30, ARHGEF10L, ARHGEF11, ARHGEF16, ARHGEF19, ARHGEF2, ARID1A, ARID4B, ARL8A, ARMH1, ARNT, ARPC5, ARV1, ASAP3, ASH1L, ASPM, ASTN1, ATF3, ATF6, ATG4C, ATP1A1, ATP1A2, ATP1A4, ATP2B4, ATP8B2, ATXN7L2, AXDND1, AZIN2, B3GALNT2, B4GALT2, BARHL2, BATF3, BCAR3, BCAS2, BCL10, BEND5, BEST4, BLACAT1, BLZF1, BMP8A, BMP8B, BNIPL, BPNT1, BRDT, BRINP2, BRINP3, BSDC1, BTBD8, C1orf105, C1orf141, C1orf146, C1orf167, C1orf174, C1orf185, C1orf21, C1orf216, C1orf50, C1orf52, C1orf56, C1orf87, C1orf94, C4BPA, C4BPB, C8A, C8B, CA6, CACHD1, CACNA1E, CACNA1S, CAMK1G, CAMSAP2, CAMTA1, CAP1, CAPN2, CAPN8, CAPN9, CAPZB, CASP9, CASQ1, CASQ2, CASZ1, CATSPER4, CATSPERE, CC2D1B, CCDC18, CCDC181, CCDC190, CCDC24, CCDC30, CCSAP, CCT3, CD101, CD160, CD244, CD247, CD34, CD46, CD48, CD52, CD55, CD58, CD84, CDA, CDC14A, CDC42, CDC42BPA, CDC42SE1, CDC7, CDC73, CDCA8, CDK11A, CDK11B, CELA3B, CELSR2, CENPF, CENPL, CENPS-CORT, CEP104, CEP170, CEPT1, CERS2, CFAP141, CFAP276, CFAP45, CFAP57, CFAP74, CFH, CFHR2, CFHR3, CFHR4, CFHR5, CGN, CHD5, CHI3L1, CHI3L2, CHIA, CHIT1, CHRM3, CHRNB2, CHTOP, CIART, CIMAP2, CIROZ, CLCA1, CLCA4, CLCNKA, CLCNKB, CLDN19, CLIC4, CLK2, CLSPN, CLSTN1, CMPK1, CNIH3, CNIH4, CNKSR1, CNN3, CNR2, CNTN2, COA6, COG2, COL11A1, COL16A1, COL24A1, COLGALT2, COP1, COPA, COQ8A, COX20, CR1, CR1L, CR2, CRB1, CREB3L4, CROCC, CRTC2, CRYBG2, CRYZ, CSDE1, CSF1, CSF3R, CSMD2, CSRP1, CTBS, CTH, CTNNBIP1, CTPS1, CTRC, CTSE, CTSS, CTTNBP2NL, CYB561D1, CYB5R5, CYP2J2, CYP4X1, CYP4Z1, DAB1, DARS2, DBT, DCAF6, DCAF8, DCST2, DDAH1, DDOST, DDR2, DDX20, DDX59, DEGS1, DENND1B, DENND2C, DENND2D, DENND4B, DEPDC1, DFFA, DFFB, DHCR24, DHDDS, DHRS3, DHX9, DIO1, DIPK1A, DISC1, DISP1, DISP3, DLGAP3, DMAP1, DNAH14, DNAI3, DNAI4, DNAJB4, DNAJC11, DNAJC16, DNAJC6, DNAJC8, DNM3, DOCK7, DPH5, DPT, DPYD, DR1, DRAM2, DRAXIN, DRC8, DSTYK, DTL, DUSP10, DUSP12, DYNLT4, DYNLT5, DYRK3, EBNA1BP2, ECE1, ECHDC2, EDARADD, EDEM3, EDN2, EEIG2, EFCAB7, EFHD2, EGLN1, EIF2B3, EIF2D, EIF4G3, ELAPOR1, ELAVL4, ELOA, ELOVL1, EMC1, ENAH, ENO1, ENSA, ENTREP3, EPB41, EPHA10, EPHA2, EPHA8, EPHB2, EPHX1, EPHX4, EPRS1, EPS15, EPS8L3, ERI3, ERICH3, ERMAP, ERO1B, ESPN, ESRRG, ETV3, EVI5, EXO1, EXOC8, EXOSC10, EXTL2, EYA3, F11R, F13B, F5, FAAH, FAF1, FAM110D, FAM151A, FAM167B, FAM177B, FAM20B, FAM76A, FAM78B, FAM89A, FBLIM1, FBXO28, FBXO42, FCAMR, FCER1A, FCGR1A, FCGR2B, FCMR, FCRL1, FCRL2, FCRL3, FCRL4, FCRL5, FCRLA, FCRLB, FGGY, FGR, FH, FHAD1, FIRRM, FLAD1, FLG, FMN2, FMO1, FMO2, FMO3, FMO4, FMOD, FNBP1L, FNDC5, FNDC7, FOXD3, FOXE3, FOXJ3, FOXO6, FPGT, FPGT-TNNI3K, FRRS1, FSAF1, FUBP1, FYB2, GABPB2, GALNT2, GATAD2B, GBA1, GBP6, GCLM, GDAP2, GGPS1, GIPC2, GJB3, GJC2, GLIS1, GLMN, GLUL, GMEB1, GNAI3, GNAT2, GNB1, GNG12, GNG4, GNL2, GNPAT, GOLPH3L, GOLT1A, GON4L, GORAB, GPA33, GPATCH2, GPBP1L1, GPHRA, GPHRB, GPR137B, GPR153, GPR157, GPR161, GPR3, GPSM2, GREM2, GRHL3, GRIK3, GSTM1, GSTM2, GSTM3, GTF2B, H2BC18, H6PD, HAO2, HAPLN2, HAX1, HCN3, HCRTR1, HEATR1, HENMT1, HEYL, HFM1, HHAT, HHIPL2, HIPK1, HIVEP3, HLX, HMCN1, HMGCS2, HNRNPR, HNRNPU, HOOK1, HORMAD1, HP1BP3, HS2ST1, HSD11B1, HSD17B7, HSD3B2, HSPG2, HYI, IARS2, IBA57, IER5, IFFO2, IFI16, IFI44L, IFNLR1, IFT25, IGFN1, IGSF21, IGSF3, IGSF9, IL12RB2, IL19, IL20, IL22RA1, IL23R, IL24, IL6R, ILDR2, INAVA, INKA2, INPP5B, INSRR, INTS3, INTS7, IPO9, IRF2BP2, ITGA10, ITGB3BP, IVNS1ABP, JAK1, JUN, KANK4, KAZN, KCNA10, KCNA3, KCNAB2, KCNC4, KCND3, KCNH1, KCNJ10, KCNJ9, KCNK1, KCNK2, KCNN3, KCNQ4, KCNT2, KCTD3, KDM1A, KDM4A, KDM5B, KHDC4, KHDRBS1, KIAA0319L, KIAA1614, KIF14, KIF17, KIF1B, KIF21B, KIF26B, KIF2C, KIFAP3, KIRREL1, KISS1, KLF17, KLHDC8A, KLHL12, KLHL20, KLHL27, KMO, KPNA6, L1TD1, LACTBL1, LAMB3, LAMC1, LAMC2, LAMTOR5, LAPTM5, LAX1, LBR, LCE2D, LCK, LDLRAD1, LDLRAP1, LEMD1, LEPR, LGALS8, LGR6, LHX4, LHX9, LIN28A, LIN9, LINGO4, LIX1L, LMNA, LMO4, LMOD1, LMX1A, LPAR3, LPGAT1, LRIG2, LRP8, LRRC38, LRRC39, LRRC40, LRRC41, LRRC42, LRRC52, LRRC7, LRRC8B, LRRC8C, LRRC8D, LRRIQ3, LRRN2, LTAP1, LURAP1, LUZP1, LYPLAL1, LYSMD1, LYST, LZIC, MACF1, MACO1, MAEL, MAGI3, MAGOH, MAN1A2, MAN1C1, MANEAL, MAP3K6, MAP7D1, MAPKAPK2, MARK1, MAST2, MATN1, MCOLN2, MCOLN3, MEAF6, MED8, MEF2D, MEGF6, MEX3A, MFSD2A, MGST3, MIA3, MICOS10, MICOS10-NBL1, MIER1, MIGA1, MIIP, MINDY1, MKNK1, MLLT11, MMEL1, MNDA, MNMIP1, MORN1, MOV10, MPC2, MPL, MPZL1, MR1, MROH7, MROH9, MRPL9, MRPS15, MRPS21, MTF1, MTF2, MTFR1L, MTHFR, MTMR11, MTOR, MTR, MUL1, MYBPH, MYBPHL, MYCBP, MYCL, MYOC, MYOG, MYOM3, MYSM1, NADK, NAV1, NBPF1, NBPF10, NBPF14, NBPF15, NBPF20, NBPF3, NBPF8, NBPF9, NCDN, NCF2, NCMAP, NCSTN, NDC1, NDUFS5, NEGR1, NEK2, NEK7, NENF, NEXN, NFASC, NFIA, NFYC, NGF, NHLH2, NHSL3, NIBAN1, NID1, NIPAL3, NKAIN1, NME7, NMNAT1, NMNAT2, NOL9, NOS1AP, NOTCH2, NPHP4, NPHS2, NPL, NR5A2, NRDC, NSL1, NSUN4, NT5C1A, NTMT2, NTNG1, NTPCR, NTRK1, NUAK2, NUCKS1, NUDC, NUF2, NUP133, NUP210L, NVL, OBSCN, ODF2L, ODR4, OLFM3, OLFML2B, OMA1, OPN3, OPRD1, OPTC, OR10J1, ORC1, OSBPL9, OSCP1, OTUD7B, OVGP1, P3H1, PABPC4, PACC1, PADI1, PADI2, PADI3, PADI4, PADI6, PAFAH2, PALMD, PANK4, PAPPA2, PAQR7, PARP1, PARS2, PATJ, PAX7, PBX1, PCNX2, PCSK9, PDC, PDE4B, PDE4DIP, PDIK1L, PDPN, PDZK1, PEAR1, PEF1, PEX14, PEX19, PGBD5, PGLYRP3, PGLYRP4, PGM1, PHACTR4, PHC2, PHGDH, PHLDA3, PHTF1, PIGK, PIGR, PIK3C2B, PIK3CD, PIK3R3, PINK1, PIP5K1A, PKN2, PKP1, PLA2G2C, PLA2G2F, PLA2G4A, PLA2G5, PLCH2, PLD5, PLEKHG5, PLEKHM2, PLOD1, PLPP3, PLPPR4, PLPPR5, PLXNA2, PM20D1, PMF1, PMF1-BGLAP, PMVK, PODN, POGK, POGZ, POLR3C, POLR3GL, POMGNT1, POU2F1, POU3F1, POU5F1B, PPCS, PPFIA4, PPIE, PPP1R12B, PPP1R8, PPP2R5A, PPT1, PRAMEF14, PRAMEF17, PRCC, PRDM16, PRDM2, PRDX1, PRG4, PRKAA2, PRKCZ, PROK1, PROX1, PRPF3, PRPF38A, PRRC2C, PRRX1, PRUNE1, PSEN2, PSMA5, PSMB2, PSMD4, PTAFR, PTBP2, PTCH2, PTGER3, PTGFR, PTGFRN, PTGS2, PTP4A2, PTPN14, PTPN22, PTPRC, PTPRF, PTPRU, PUM1, PYCR2, PYHIN1, QSOX1, RAB25, RAB29, RAB3B, RAB3GAP2, RAB42, RAB4A, RABGAP1L, RABIF, RAD54L, RALGPS2, RAP1A, RAP1GAP, RASAL2, RASSF5, RAVER2, RBBP4, RBBP5, RBM15, RBM34, RC3H1, RCAN3, RCC1, RCC2, RCOR3, RCSD1, RD3, REG4, RERE, RGL1, RGS18, RGS21, RGS4, RGS5, RGS7, RGS8, RGSL1, RHBDL2, RHBG, RHD, RHEX, RHOU, RIIAD1, RIMKLA, RLF, RNASEL, RNF11, RNF115, RNF19B, RNF2, RNF207, RNF220, RNPEP, RO60, ROR1, RORC, RPA2, RPAP2, RPL22, RPRD2, RPS6KC1, RPTN, RRAGC, RRP15, RSBN1, RTCA, RUMY1, RUMY3, RUNX3, RXRG, RYR2, S100A12, S100A16, S100A2, S100A3, S100PBP, SAMD11, SASS6, SCCPDH, SCMH1, SCNM1, SCNN1D, SCP2, SCYL3, SDC3, SDCCAG8, SDE2, SDHB, SEC16B, SEC22B, SELE, SELL, SELP, SERBP1, SERINC2, SERPINC1, SESN2, SETDB1, SF3A3, SFT2D2, SGIP1, SH2D1B, SH2D2A, SH2D5, SH3GLB1, SHC1, SHCBP1L, SHE, SHISAL2A, SIPA1L2, SKI, SLAMF1, SLAMF6, SLC16A1, SLC19A2, SLC1A7, SLC22A15, SLC25A24, SLC25A33, SLC26A9, SLC2A1, SLC2A5, SLC30A10, SLC30A2, SLC30A7, SLC35A3, SLC35D1, SLC35F3, SLC44A3, SLC44A5, SLC45A1, SLC45A3, SLC60A1, SLC66A1, SLC6A17, SLC6A9, SLC71A1, SLC9A1, SLC9C2, SMAP2, SMG5, SMG7, SMPDL3B, SMYD2, SMYD3, SNAP47, SNIP1, SNRNP40, SNRPE, SNX27, SNX7, SOAT1, SORT1, SOX13, SPAG17, SPATA17, SPATA45, SPATA6, SPEN, SPMIP3, SPOCD1, SPRTN, SPSB1, SPTA1, SRARP, SRGAP2, SRGAP2B, SRGAP2C, SRM, SRRM1, SRSF10, SRSF11, SRSF4, SSBP3, SSR2, SSX2IP, ST3GAL3, ST6GALNAC3, ST6GALNAC5, ST7L, STIL, STK40, STMN1, STPG1, STRIP1, STX12, STX6, STXBP3, SUCO, SUSD4, SV2A, SVBP, SWT1, SYCP1, SYDE2, SYF2, SYT11, SYT14, SYT2, SYT6, SZT2, TADA1, TAF13, TAF1A, TAF5L, TAL1, TARBP1, TARDBP, TARS2, TAS1R1, TATDN3, TBCE, TBX15, TBX19, TCEA3, TCEANC2, TCHH, TCHHL1, TDRD10, TDRD5, TENT5C, TESK2, TEX35, TGFB2, TGFBR3, THAP3, THBS3, THEM4, THEMIS2, THRAP3, TIE1, TIMM17A, TIPRL, TLCD4, TLCD4-RWDD3, TLR5, TM2D1, TMCC2, TMCO1, TMCO4, TMED5, TMEM167B, TMEM183A, TMEM200B, TMEM51, TMEM53, TMEM59, TMEM61, TMEM63A, TMEM69, TMEM79, TMEM82, TMEM9, TMIGD3, TNFAIP8L2-SCNM1, TNFRSF1B, TNFRSF8, TNFRSF9, TNFSF4, TNNI3K, TNR, TOE1, TOMM20, TP53BP2, TP73, TPM3, TPR, TPRG1L, TRABD2B, TRAF3IP3, TRAF5, TRAPPC3, TRIM17, TRIM33, TRIM62, TRIM67, TRIT1, TRMT13, TRMT1L, TRNAU1AP, TSEN15, TSHB, TSNAX, TSPAN2, TSTD1, TTC13, TTC22, TTC39A, TTC4, TTF2, TUFT1, TUT4, TXNDC12, TYW3, UAP1, UBAP2L, UBE2J2, UBE2Q1, UBE2U, UBIAD1, UBL4B, UBQLN4, UBR4, UBXN10, UBXN11, UCHL5, UCK2, UHMK1, UQCRH, URB2, USF1, USH2A, USP24, USP33, USP48, UTP25, VAMP4, VANGL2, VASH2, VAV3, VCAM1, VPS13D, VPS45, VTCN1, VWA5B1, WARS2, WASF2, WDR26, WDR3, WDR47, WDR64, WDTC1, WLS, WNT2B, WNT3A, WNT4, WNT9A, XCL1, XPR1, YARS1, YBX1, YOD1, YTHDF2, YY1AP1, ZBTB17, ZBTB37, ZBTB40, ZBTB41, ZBTB48, ZBTB7B, ZBTB8A, ZBTB8B, ZC3H11A, ZC3H12A, ZCCHC17, ZFP69, ZFYVE9, ZMPSTE24, ZMYM1, ZMYM4, ZMYM6, ZNF362, ZNF593, ZNF644, ZNF678, ZNF684, ZNF695, ZNF697, ZNHIT6, ZP4, ZRANB2, ZSWIM5, ZYG11A, ZYG11B, ZZZ3

Column: mmc2.xlsx-R1H1-Chinese; mmc2.xlsx-R1H1-Human
Genes (256): ACBD6, ADORA1, AHCYL1, AK2, AK5, AKR1A1, AKR7A2, AKT3, ALPL, APH1A, ASPM, ASTN1, ATG4C, ATP1A1, ATP1A2, ATP2B4, AZIN2, BCL10, BEND5, CAPN2, CCDC181, CCSAP, CD46, CD58, CDC42, CDC7, CDC73, CELA3B, CENPL, CHI3L1, CHRM3, CHRNB2, CHTOP, CLCA1, CLIC4, CNIH4, CNN3, CNTN2, COP1, COQ8A, CREB3L4, CRYZ, CTNNBIP1, CTTNBP2NL, DBT, DDAH1, DEGS1, DENND2D, DHRS3, DHX9, DIO1, DIPK1A, DISC1, DMAP1, DNAJB4, DNAJC8, DPH5, DR1, DSTYK, DTL, DUSP10, EDEM3, EFCAB7, EIF2B3, EIF2D, ELAVL4, EMC1, ENO1, EPHA2, EPHX1, EXOC8, EXTL2, EYA3, FAF1, FAM20B, FBXO42, FCGR2B, FCMR, FGR, FMO2, FMO3, FMOD, FOXJ3, FPGT, GALNT2, GNAI3, GNB1, GNG12, GNPAT, GOLPH3L, GPBP1L1, GREM2, GTF2B, HAX1, HP1BP3, HS2ST1, HSD11B1, IFI16, IFT25, IGSF21, IVNS1ABP, JAK1, KCNA3, KCND3, KCNH1, KCNJ10, KCTD3, KDM1A, KLHDC8A, KLHL12, KLHL27, KPNA6, LBR, LEPR, LGALS8, LMNA, LMO4, LRRC40, LRRC8B, LRRC8C, LRRC8D, LYPLAL1, MACO1, MAGOH, MAN1A2, MEAF6, MGST3, MOV10, MRPS21, MTF1, MUL1, NCDN, NCSTN, NEGR1, NEK2, NEK7, NOS1AP, NOTCH2, NTPCR, NUCKS1, OLFM3, OTUD7B, OVGP1, PADI2, PCSK9, PDE4B, PGM1, PIGK, PIK3R3, PIP5K1A, POGZ, POLR3GL, PPP1R8, PPP2R5A, PPT1, PRCC, PRDX1, PROK1, PROX1, PSEN2, PSMA5, PSMB2, PTGFR, PTPN22, RAB3B, RAB4A, RABIF, RAP1A, RBBP4, RBM34, RERE, RGL1, RHBG, RIMKLA, RNF11, RNF115, RPA2, RPAP2, RPL22, RXRG, S100PBP, SCNM1, SDHB, SEC22B, SELL, SERPINC1, SGIP1, SH2D5, SH3GLB1, SHC1, SLC16A1, SLC19A2, SLC2A1, SLC30A7, SLC35D1, SLC45A3, SMAP2, SMG5, SMYD3, SNIP1, SNRNP40, SNRPE, SPATA6, SPSB1, SRSF4, SSBP3, SSR2, ST6GALNAC3, STX12, STX6, SVBP, SYT2, TADA1, TAF5L, TBCE, TENT5C, TESK2, TGFB2, THRAP3, TIMM17A, TLCD4, TMCC2, TMED5, TMEM59, TMIGD3, TNFRSF1B, TNFRSF9, TNNI3K, TNR, TPM3, TPRG1L, TRAF3IP3, TRIM62, TRMT13, TRMT1L, TSNAX, TTC4, TXNDC12, TYW3, UAP1, UBIAD1, UBXN10, UCK2, UHMK1, UQCRH, UTP25, WDR3, XCL1, ZBTB17, ZC3H11A, ZCCHC17, ZMPSTE24, ZMYM4, ZMYM6, ZNF362, ZNHIT6

Column: mmc2.xlsx-R2H3-Chinese_Gene
Genes (241): ABCC5, ABHD10, ABHD14B, ABHD5, ABHD6, ACAP2, ACTL6A, ADIPOQ, ALCAM, ALDH1L1, AMT, ANAPC13, AP2M1, APEH, ARF4, ARL6, ARMC8, ATG3, ATG7, ATP1B3, ATP2C1, ATP6V1A, AZI2, B3GALNT1, B4GALT4, BCL6, BHLHE40, CAMKV, CAV3, CCDC71, CCR1, CCR2, CD200, CD47, CD80, CD86, CEP70, CEP97, CFAP91, CGGBP1, CHCHD6, CHMP2B, CHST13, CLDN1, CLRN1, CMC1, CMSS1, CMTM6, COMMD2, COX17, CRBN, CRTAP, CSTA, CYB561D2, DAG1, DBR1, DCUN1D1, DLG1, DRD3, EAF2, EDEM1, EHHADH, EIF1B, EIF2B5, EIF4A2, EIF4E3, EIF5A2, ELP6, ENTPD3, FAIM, FGF12, FHIT, FOXP1, FSTL1, GBE1, GEMIN8, GFM1, GHRL, GK5, GLRA2, GMPS, GNAI2, GPM6B, GPR160, GPR171, GRM2, GTF2E1, GTPBP8, GXYLT2, HACD2, HCLS1, HDAC11, IFT57, IGSF11, IL12A, IL1RAP, IL20RB, ILDR1, IP6K1, IQCF5, IQSEC1, ITGB5, JAGN1, KCNAB1, KCNH8, KCNMB2, KGD4, KLHDC8B, KLHL24, KPNA1, LAMB2, LAMP3, LHFPL4, LRRN1, LXN, LYZL4, LZTFL1, MAP4, MAPKAPK3, MB21D2, MFN1, MITF, MLF1, MME, MOBP, MRAS, MRPL47, MSL2, NAA50, NCK1, NCKIPSD, NDUFAF3, NFYB, NLGN1, NR1I2, NXPE3, OXNAD1, OXSR1, OXTR, P2RY1, P2RY12, PAFAH1B3, PAK2, PARL, PCCB, PDCD10, PDE12, PEX5L, PIK3CA, PLSCR1, PLSCR4, POPDC2, POU1F1, PPARG, PPP2R3A, PRICKLE2, PROS1, PSMD6, PXYLP1, QTRT2, RAB5A, RAB6B, RAB9A, RABL3, RAF1, RBM5, RBP2, RFC4, RIOX2, RNF7, ROPN1B, RSRC1, RTP4, SACM1L, SATB1, SCHIP1, SEC13, SEC22A, SEC22C, SEC62, SELENOK, SELENOT, SENP5, SERPINI1, SETD5, SIAH2, SLC15A2, SLC25A20, SLC25A26, SLC35A5, SLC35G2, SLC38A3, SLC41A3, SLC6A11, SLC7A14, SLMAP, SMC4, SNRK, SRPRB, SSR3, ST6GAL1, SUCLG2, SYNPR, TADA3, TAFA1, TAGLN3, TAMM41, TBC1D5, TBCCD1, TEX264, TFDP2, TFG, TFRC, TIMMDC1, TIMP4, TM4SF1, TM4SF18, TMEM108, TMEM39A, TMEM45A, TNFSF10, TNIK, TOMM70, TOP2B, TOPBP1, TRA2B, TRPC1, TUSC2, UBA3, UBE2E2, UBP1, UMPS, UQCRC1, USP13, VGLL4, VIPR1, WDR6, WNT7A, XXYLT1, ZBTB38, ZMAT3

Column: mmc2.xlsx-R2H3-Human_Gene
Genes (759): AADAC, AADACL2, ABCC5, ABHD5, ABHD6, ABI3BP, ABTB1, ACAD11, ACAP2, ACKR2, ACKR4, ACOX2, ACP3, ACTL6A, ACVR2B, ADAMTS9, ADCY5, ADGRG7, ADIPOQ, ADPRH, AGTR1, ALAS1, ALCAM, ALDH1L1, ALG1L2, ALG3, ALS2CL, AMOTL2, ANKRD28, ANKUB1, ANO10, AP2M1, APOD, APPL1, ARGFX, ARHGAP31, ARHGEF26, ARHGEF3, ARIH2, ARL6, ARL6IP5, ARL8B, ARMC8, ARPC4, ARPC4-TTLL3, ARPP21, ATG3, ATG7, ATP11B, ATP13A3, ATP13A4, ATP1B3, ATP2B2, ATP2C1, ATP6V1A, ATR, ATXN7, B3GALNT1, B4GALT4, BAP1, BBX, BCHE, BCL6, BDH1, BFSP2, BOC, BSN, BTD, BTLA, C3orf18, C3orf22, C3orf49, C3orf52, C3orf62, C3orf70, C3orf80, CACNA1D, CACNA2D2, CACNA2D3, CADM2, CADPS, CAMK1, CAND2, CAPN7, CASR, CAV3, CBLB, CCDC12, CCDC13, CCDC14, CCDC174, CCDC191, CCDC39, CCDC50, CCDC66, CCDC71, CCDC80, CCK, CCNL1, CCR1, CCR2, CCR3, CCR9, CD200, CD200R1, CD47, CD80, CD86, CD96, CDC25A, CDCP1, CDV3, CELSR3, CEP15, CEP63, CEP70, CEP97, CFAP100, CFAP20DC, CFAP44, CFAP91, CGGBP1, CHCHD4, CHCHD6, CHDH, CHL1, CHMP2B, CHRD, CHST13, CIDEC, CIP2A, CISH, CLASP2, CLDN11, CLDN16, CLDN18, CLRN1, CLSTN2, CMC1, CMSS1, CMTM6, CMTM7, CMTM8, CNBP, CNOT10, CNTN3, CNTN4, CNTN6, COL6A5, COL6A6, COL7A1, COLQ, COPB2, COPG1, CP, CPA3, CPB1, CPN2, CPNE4, CPNE9, CPOX, CRBN, CRELD1, CRTAP, CRYBG3, CSPG5, CSTA, CTDSPL, CX3CR1, CYB561D2, DAG1, DCAF1, DCBLD2, DCLK3, DCP1A, DCUN1D1, DENND6A, DGKG, DHX30, DHX36, DIPK2A, DLEC1, DNAH1, DNAH12, DNAJB11, DNAJC13, DNAJC19, DOCK3, DPH3, DPPA2, DPPA4, DRC9, DRD3, DUSP7, DVL3, DYNC1LI1, DYNLT2B, DZIP3, EAF1, EAF2, ECE2, ECT2, EDEM1, EEFSEC, EFCAB12, EFCC1, EFHB, EHHADH, EIF2A, EIF2B5, EIF4E3, EIF4G1, EIF5A2, ELP6, ENTPD3, EOGT, EOMES, EPHA3, EPHA6, EPHB1, EPM2AIP1, ERC2, ERICH6, ESYT3, ETV5, EXOG, FAIM, FAM107A, FAM162A, FAM194C, FAM3D, FANCD2, FANCD2OS, FBLN2, FBXL2, FBXO40, FBXO45, FBXW12, FEZF2, FGD5, FGF12, FHIT, FILIP1L, FLNB, FNDC3B, FOXL2, FOXP1, FRMD4B, FSTL1, FXR1, FYCO1, FYTTD1, GABRR3, GADL1, GALNT15, GAP43, GASK1A, GBE1, GFM1, GHRL, GK5, GLB1, GMNC, GMPS, GNAI2, GNAT1, GNB4, GOLGA4, GOLGB1, GOLIM4, GORASP1, GP5, GPD1L, GPR149, GPR156, GPR160, GPR171, GPR87, GRAMD1C, GRIP2, GRK7, GRM7, GSK3B, GTF2E1, GTPBP8, GUCA1C, GXYLT2, GYG1, H1-8, HACD2, HACL1, HCLS1, HDAC11, HEG1, HGD, HHLA2, HIGD1A, HLTF, HMCES, HPS3, HRG, HRH1, HTR3D, HTR3E, HYAL1, IFT122, IFT57, IFT80, IGF2BP2, IGSF10, IGSF11, IHO1, IL17RB, IL17RD, IL17RE, IL1RAP, IL20RB, IL5RA, ILDR1, IMPG2, IP6K1, IP6K2, IQCB1, IQCJ, IQCJ-SCHIP1, IQSEC1, IRAK2, ISY1-RAB43, ITGA9, ITGB5, ITIH1, ITPR1, JAGN1, KALRN, KAT2B, KBTBD12, KCNAB1, KCNH8, KCNMB2, KCNMB3, KCTD6, KIAA1143, KIF15, KIF9, KLF15, KLHDC8B, KLHL18, KLHL24, KLHL40, KLHL6, KNG1, KPNA1, KPNA4, KY, LAMP3, LARS2, LEKR1, LIMD1, LIPH, LMCD1, LMLN, LMOD3, LNP1, LPP, LRCH3, LRIG1, LRRC15, LRRC2, LRRC31, LRRC3B, LRRC58, LRRFIP2, LRRIQ4, LRRN1, LRTM1, LSAMP, LSG1, LSM3, LTF, LYZL4, LZTFL1, MAGI1, MANF, MAP3K13, MAP4, MAPKAPK3, MASP1, MB21D2, MBD4, MBNL1, MCCC1, MCF2L2, MCM2, MECOM, MED12L, METTL6, MFSD1, MGLL, MISO1, MITF, MKRN2, MKRN2OS, MLF1, MLH1, MME, MOBP, MORC1, MRPL3, MRPS25, MSL2, MTMR14, MUC13, MUC4, MYH15, MYLK, MYRIP, NAA50, NAALADL2, NBEAL2, NCBP2, NCEH1, NCK1, NDUFAF3, NDUFB5, NECTIN3, NEK10, NEK11, NEK4, NFKBIZ, NGLY1, NISCH, NKIRAS1, NKTR, NLGN1, NMD3, NMNAT3, NPHP3, NR1D2, NR2C2, NT5DC2, NUP210, NXPE3, OGG1, OPA1, OSBPL10, OSBPL11, OSTN, OXNAD1, OXSR1, OXTR, P2RY1, P2RY12, P2RY14, P3H2, P4HTM, PAK2, PARL, PARP14, PARP15, PARP3, PBRM1, PCCB, PCOLCE2, PCYT1A, PDCD10, PDCD6IP, PDE12, PDIA5, PDZRN3, PEX5L, PFKFB4, PHC3, PHLDB2, PIK3CA, PIK3CB, PIK3R4, PLCD1, PLCH1, PLCL2, PLCXD2, PLD1, PLOD2, PLS1, PLSCR4, PLXNA1, PLXNB1, PLXND1, POC1A, PODXL2, POGLUT1, POLQ, POMGNT2, PP2D1, PPARG, PPM1L, PPP1R2, PPP2R3A, PPP4R2, PRICKLE2, PRKAR2A, PRKCD, PRKCI, PROK2, PSMD6, PTH1R, PTPN23, PTPRG, PXK, PXYLP1, QRICH1, QTRT2, RAB43, RAB5A, RAB6B, RAB7A, RABL3, RAD18, RAD54L2, RAF1, RARB, RARRES1, RASA2, RBM5, RBM6, RBMS3, RBP1, RBSN, RFT1, RFTN1, RHOA, RIOX2, RMP64, RNF13, RNF168, RNF7, ROBO1, ROBO2, ROPN1B, RPL32, RPN1, RPUSD3, RSRC1, RUBCN, RUVBL1, RYBP, RYK, SACM1L, SAMD7, SATB1, SCAP, SCHIP1, SCN10A, SCN11A, SCN5A, SEC13, SEC22A, SEC22C, SEC61A1, SEC62, SEMA3B, SEMA3F, SEMA3G, SEMA5B, SENP2, SENP5, SENP7, SERP1, SERPINI1, SERPINI2, SETD2, SETD5, SFMBT1, SH3BP5, SHISA5, SHQ1, SIDT1, SKIL, SLC12A8, SLC15A2, SLC22A13, SLC22A14, SLC25A20, SLC25A26, SLC25A36, SLC2A2, SLC35A5, SLC35G2, SLC41A3, SLC49A4, SLC4A7, SLC51A, SLC6A11, SLC6A20, SLC6A6, SLC7A14, SLC9A9, SLC9C1, SLCO2A1, SLMAP, SMARCC1, SMC4, SNRK, SNX4, SPATA12, SPATA16, SPICE1, SPINK8, SPSB4, SPTSSB, SRGAP3, SRPRB, SS18L2, SSUH2, ST3GAL6, ST6GAL1, STAB1, STAC, STAG1, STIMATE, STIMATE-MUSTN1, STT3B, STXBP5L, SUCLG2, SUCNR1, SUMF1, SUSD5, SYN2, SYNPR, TAFA1, TAFA4, TAGLN3, TAMM41, TASOR, TATDN2, TBC1D23, TBC1D5, TBCCD1, TBL1XR1, TCAIM, TEX264, TEX55, TF, TFDP2, TFG, TFRC, TGM4, THOC7, THPO, THRB, THUMPD3, TIGIT, TIMMDC1, TIPARP, TKT, TM4SF18, TM4SF19, TM4SF4, TMCC1, TMEM108, TMEM158, TMEM207, TMEM212, TMEM39A, TMEM40, TMEM41A, TMEM43, TMEM44, TMEM45A, TMF1, TMIE, TMPPE, TMPRSS7, TNFSF10, TNIK, TNK2, TOMM70, TOP2B, TOPAZ1, TOPBP1, TP63, TPRA1, TPRG1, TRA2B, TRAIP, TRAK1, TRANK1, TRAT1, TRIM42, TRIM71, TRMT10C, TRNT1, TRPC1, TSC22D2, TSEN2, TTC21A, TTLL3, TUSC2, TWF2, TXNRD3, U2SURP, UBA3, UBA7, UBE2E1, UBE2E2, UBP1, UBXN7, UCN2, ULK4, UMPS, UPK1B, UQCRC1, UROC1, USF3, USP13, USP4, UTS2B, VEPH1, VGLL3, VGLL4, VHL, VILL, VIPR1, VPS8, WDR48, WDR49, WDR53, WDR5B, WNT5A, WNT7A, WWTR1, XPC, XRN1, XXYLT1, XYLB, YEATS2, ZBBX, ZBTB11, ZBTB20, ZBTB38, ZCWPW2, ZDHHC19, ZDHHC3, ZIC4, ZKSCAN7, ZMAT3, ZNF148, ZNF197, ZNF35, ZNF385D, ZNF445, ZNF589, ZNF619, ZNF620, ZNF639, ZNF654, ZNF662, ZNF852, ZPLD1, ZXDC

Column: mmc2.xlsx-R2H3-Chinese; mmc2.xlsx-R2H3-Human
Genes (184): ABCC5, ABHD5, ABHD6, ACAP2, ACTL6A, ADIPOQ, ALCAM, ALDH1L1, AP2M1, ARL6, ARMC8, ATG3, ATG7, ATP1B3, ATP2C1, ATP6V1A, B3GALNT1, B4GALT4, BCL6, CAV3, CCDC71, CCR1, CCR2, CD200, CD47, CD80, CD86, CEP70, CEP97, CFAP91, CGGBP1, CHCHD6, CHMP2B, CHST13, CLRN1, CMC1, CMSS1, CMTM6, CRBN, CRTAP, CSTA, CYB561D2, DAG1, DCUN1D1, DRD3, EAF2, EDEM1, EHHADH, EIF2B5, EIF4E3, EIF5A2, ELP6, ENTPD3, FAIM, FGF12, FHIT, FOXP1, FSTL1, GBE1, GFM1, GHRL, GK5, GMPS, GNAI2, GPR160, GPR171, GTF2E1, GTPBP8, GXYLT2, HCLS1, HDAC11, IFT57, IGSF11, IL1RAP, IL20RB, ILDR1, IP6K1, IQSEC1, ITGB5, JAGN1, KCNAB1, KCNH8, KCNMB2, KLHDC8B, KLHL24, KPNA1, LAMP3, LRRN1, LYZL4, LZTFL1, MAP4, MAPKAPK3, MB21D2, MITF, MLF1, MME, MOBP, MSL2, NAA50, NCK1, NDUFAF3, NLGN1, OXNAD1, OXSR1, OXTR, P2RY1, P2RY12, PAK2, PARL, PCCB, PDCD10, PDE12, PEX5L, PIK3CA, PLSCR4, PPARG, PPP2R3A, PRICKLE2, PSMD6, QTRT2, RAB5A, RAB6B, RABL3, RAF1, RBM5, RIOX2, RNF7, ROPN1B, RSRC1, SACM1L, SATB1, SCHIP1, SEC13, SEC22A, SEC22C, SEC62, SENP5, SERPINI1, SETD5, SLC15A2, SLC25A20, SLC25A26, SLC35A5, SLC41A3, SLC6A11, SLC7A14, SLMAP, SMC4, SNRK, SRPRB, ST6GAL1, SUCLG2, SYNPR, TAFA1, TAGLN3, TBC1D5, TBCCD1, TEX264, TFDP2, TFG, TFRC, TM4SF18, TMEM108, TMEM39A, TMEM45A, TNFSF10, TNIK, TOMM70, TOP2B, TOPBP1, TRA2B, TRPC1, TUSC2, UBA3, UBE2E2, UBP1, UMPS, UQCRC1, USP13, VGLL4, VIPR1, WNT7A, ZBTB38, ZMAT3

Column: mmc2.xlsx-R3H7_21-Chinese_Gene
Genes (211): ABCB1, ACTL6B, ACTR3B, AGK, AGR2, AKR1B1, ANKIB1, ANKMY2, ARHGAP5, ASZ1, ATP5PO, AVL9, AZGP1, BACH1, BAZ1B, BCAP29, BLVRA, BPGM, BRI3, BTG3, BUD23, BZW2, C2CD2, CALU, CAPZA2, CAV1, CAV2, CBR3, CBX3, CCDC126, CCL24, CCM2, CCT8, CD36, CDCA7L, CDK5, CDK6, CEP41, CFTR, CHCHD2, CHCHD3, CHN2, CLDN12, CLDN14, CLDN8, CNPY4, COA1, COL1A2, COX19, COXFA4, CTTNBP2, CUX1, CYP3A4, CYP3A43, CYP3A5, CYP3A7, DMTF1, DNAJB6, DNAJB9, DNAJC2, DUS4L, DYNC1I1, DYRK1A, ELAPOR2, ELMO1, EPHB6, EZH2, FAM133B, FAM221A, FAM3C, FGL2, FKBP14, FOXP2, GABPA, GAL3ST4, GALNT17, GATAD1, GCC1, GGCT, GIMAP2, GIMAP4, GNG11, GPNMB, GPR22, GPR37, GPR85, GRB10, GRIK1, GRM8, GTF2I, GTF2IRD1, HBP1, HECW1, HNRNPA2B1, HTR5A, HYCC1, ICA1, IFNAR1, IFRD1, IFT22, IGFBP3, IL6, IMMP2L, ITGB8, KBTBD2, KCND2, KDELR2, KLHL7, KRIT1, LANCL2, LCA5L, LEP, LRRC4, LRRC61, MALSU1, MEST, MET, MIOS, MKLN1, MRM2, MRPS33, MTPN, MX1, MX2, NCAPG2, NDUFA5, NEUROD6, NPC1L1, NPSR1, NPY, NT5C3A, NUDCD3, NUDT1, NUP42, OR2A2, ORC5, PAPOLB, PEG10, PHTF2, PIK3CG, PKNOX1, PLEKHA8, PNPLA8, POR, PPP1R17, PRMT2, PRSS2, PRSS37, PSMA2, PTN, PTPRZ1, PWP2, RAB19, RALA, RAMP3, RAPGEF5, RARRES2, RFC2, RHEB, RINT1, RNF133, RPA3, RSBN1L, RSPH1, RUNX1, S100B, SEMA3C, SETD4, SFRP4, SKAP2, SLC35B4, SNX10, SOSTDC1, SP4, SRI, SRPK2, SSBP1, ST7, STARD3NL, SUMO3, SYPL1, TAC1, TAX1BP1, TCAF2, TES, TMED4, TMEM168, TMEM196, TMEM209, TMEM213, TMEM248, TNPO3, TOMM7, TPST1, TRA2A, TRAPPC10, TRIM24, UBE2G2, UBE2H, USP16, VPS26C, VSTM2A, WASL, WEE2, WNT2, YKT6, YWHAG, ZKSCAN1, ZNF655, ZNF862, ZSCAN25
